Paper: PMC5578063
Gene lists read by software from the paper's tables and supplementary files (Rummagene). Names were converted to human gene symbols, whatever the organism studied; row order is not kept.

Column: ijms-18-01673-s001.xlsx-Sheet1-Unnamed_1
Caption: Click here for additional data file
Genes (129): ACSL3 AFG3L2 AKAP8 ALDH3A2 ANGEL1 ARF1 ARF4 ARMC6 ATP2A2 ATXN10 BAG2 BAG5 BTAF1 BZW1 BZW2 CAD CALU CANX CLGN COPB2 DAP3 DDX20 DDX5 DHCR7 DNAJA3 DNAJB6 DNAJC7 ECPAS EEF1G EIF2B1 EIF2B2 EIF2B3 EIF2B4 EIF2B5 FAM114A2 FAM120A FASTKD4 GANAB GBF1 HACD3 HADHB HEATR3 HLA-B HSPB1 HSPBP1 IPO4 IPO5 KPNA4 KPNA6 LARP1 LARP7 LARS1 LMNB1 MDN1 MEPCE MLF2 MOV10 NAP1L4 NCBP1 NCBP2 NCDN NUP107 NUP160 NUP188 NUP205 OCIAD1 PDIA4 PEX19 PFKM PFKP PHAX PLD3 POLR2B PPP6C PPP6R3 PSMC4 PSMC5 PSMD11 PSMD12 PSMD13 PSMD2 PSMD3 PSMD6 PTCD3 PURA QSOX2 RALY RANBP6 RARS1 RBMX RCN1 RPS17 RPS19 RPS9 SAAL1 SDF2L1 SDF4 SLC25A1 SLC25A6 SLC3A2 SMC4 SNRNP70 SNRPA SNRPA1 SNRPC SNW1 SPTLC1 SRP14 SRSF1 SRSF3 SSR1 STRAP STRN TCF25 THADA THOC2 TIMM50 TMPO TRA2A TRAPPC10 TRAPPC3 TRAPPC5 TRAPPC6B TRAPPC9 UBR5 UGGT1 UPF1 ZW10 ZWILCH
